Paper: PMC10194019
Source: Rummagene, which extracts columns of genes from supplementary tables. Genes are given as human symbols even where the study used another organism, and not in the table's order.

Column: pnas.2210991120.sd01.xlsx-gbm4_network-Unnamed_0
Caption: Dataset S01 (XLSX)  Click here for additional data file
Genes (766): E2F7, GTF2I, ZNF610, TEAD3, HIC2, ZNF652, ZNF28, RFX5, SOX11, ZNF200, ZBTB7B, NR1D2, ZNF85, TCF7, HOXC8, CREB3, ISL2, RFX3, FOXO3, TCF12, ZNF528, ZNF621, NR4A1, POU3F2, LHX8, ZNF669, NFE2L1, ETV3, BCL6, CEBPG, KLF11, GLI4, ZNF266, FOXN2, THRB, ZBTB26, ZNF787, HMX1, ZNF248, TERF2, ZNF33B, TFE3, NRF1, ZSCAN26, ZNF316, ZNF335, ZNF431, OLIG2, SMAD1, ZNF587, ZNF777, ZNF589, IRX1, SIX5, ARID3A, POU3F3, CXXC5, HMBOX1, TGIF2, SATB2, ZNF780A, ZNF716, RFX7, TFAP4, ZSCAN9, HOXB5, TRPS1, DLX2, ZNF433, IRF3, ZNF263, ZNF425, HIC1, ZNF154, ZNF232, HOXB13, ZNF664, GSC, SNAI2, PURA, ZNF596, ZNF169, ZNF554, NFIL3, ZNF764, ARNT, IRF5, E2F1, ZNF692, ATF1, ZNF524, ZIK1, HES1, MXD1, NFIA, DLX1, ZSCAN30, ZNF274, LCORL, MEIS1, EBF3, TET3, ZFHX3, FLI1, EGR3, LTF, KLF6, ZBTB14, GTF3A, OLIG1, MBD2, ETV4, ZSCAN23, MGA, ZNF410, ZNF354A, TIGD2, ZNF33A, JUN, EBF1, FOXJ1, ZFP28, PLAGL1, ZNF808, ZNF69, ZNF419, USF2, NKX2-2, GLIS3, ZNF441, ZNF821, ZNF394, STAT2, SRF, DMRT2, ZNF322, DNTTIP1, CREB5, GLI1, HIVEP3, HIF3A, BBX, TBX3, FOS, SETDB1, ZNF660, ZBTB7C, GLI3, ZNF283, HOXA5, ZNF611, THAP11, ZNF595, RELA, ZNF768, ATF3, TBX18, ZNF573, IRX2, ZNF337, ZNF454, HOXC9, ZNF417, CREB3L2, CLOCK, CENPB, ZNF736, KLF2, ZNF566, RELB, ZNF502, HOXB4, CREB1, POU2F2, PKNOX2, ETV5, BACH1, TCF3, ZNF350, PRDM1, CIC, ZNF100, RUNX3, HSF4, GBX2, MYNN, TCF7L2, REST, ZNF613, FOXP4, SALL1, ZBTB43, MECP2, SOX10, FOXJ2, POU3F4, AHR, GMEB2, ZNF174, ZNF19, RBAK, SIX1, KDM2A, SREBF1, CREBL2, ELK1, SIX6, ZNF584, ELF2, ZNF784, PBX4, NR4A3, REL, DMBX1, ZNF790, ZNF530, ZNF140, KLF15, PPARA, GATA3, HBP1, HOXA6, ZNF77, ZNF224, ZNF711, RXRA, NFYB, DPF1, HLX, KLF9, E2F8, ZBTB1, ZNF468, ZNF219, ZSCAN29, SATB1, TEAD2, ZNF707, TWIST1, BCL11A, ZNF521, IRF2, ZNF492, RORA, GLIS2, E2F5, UBP1, HNF4G, ZNF571, ZFHX2, ETV6, HIVEP2, ZKSCAN1, E2F4, NFIB, BNC2, ZNF22, GTF2B, ESRRG, PRRX1, POU2F1, MTF1, SCRT2, ZNF774, ZNF37A, PLAGL2, KLF3, ZBTB18, ZNF223, HOXA10, HMG20A, ZNF320, SMAD5, NR2C1, ZNF329, KLF12, HOXA3, ZNF616, ZBTB7A, KLF10, TOPORS, TBX19, ZNF302, DDIT3, ATF6, TIGD1, ZNF501, ZNF436, FOSB, ARX, ATF2, ZFHX4, CREM, RFX8, EMX2, PBX3, CTCF, ZNF641, BATF3, NR2F1, ZNF563, SOX8, ZNF713, RARA, POGK, RORB, LIN54, NR1H2, ELK4, TFCP2, ZNF440, ZNF121, HAND2, TFCP2L1, HOXC10, MTERF1, HES4, PITX1, MEIS3, ZNF24, ZNF439, ESRRA, FOXG1, ZNF396, MEF2D, ZFP69B, ARID3B, ZNF343, FOXD1, CARF, ZNF675, NR6A1, MEF2A, NEUROD1, ZNF891, HOXD13, TBX5, MTF2, PBX2, PAX6, SIX4, ATF7, ZNF423, MSANTD3, ZNF75A, ZNF761, PRDM5, HEYL, HLF, NFATC4, IKZF5, EBF4, ZNF317, FOXJ3, CXXC1, NR1H3, HOXA11, IKZF4, ATF5, MLX, RFX1, MAFK, JRKL, SOX1, ZNF217, RFX2, ZNF486, STAT6, ZNF766, E2F2, SOX15, HOXB8, ZNF681, ZNF250, ERG, GABPA, NFKB2, GRHL1, LEF1, NR4A2, ZNF708, ETS2, ZNF480, LHX2, MEF2C, ZNF345, ZNF653, ARID5A, RXRG, ZNF682, CREB3L4, ZNF585A, ZNF41, PRDM4, ZNF586, GMEB1, ZNF30, MAFB, ZNF513, ZNF718, LCOR, GTF2IRD1, ZNF614, ZNF730, ZNF483, ZNF180, MYBL1, SPI1, HOXA9, ZNF90, ZSCAN1, KLF16, ZNF580, MITF, PAX3, E4F1, ZNF418, ZNF776, BMAL1, ZBTB6, BHLHE41, ZNF786, PATZ1, PROX1, HOXC4, ZNF205, HOXB6, ZNF506, SOX9, ZNF740, RBPJ, ZNF564, TBP, SP3, ZNF701, FOSL2, POU6F1, CEBPB, HIF1A, ZNF134, ZNF490, ZHX1, ZEB1, TP53, HOMEZ, ZNF45, ZNF189, IRF9, CUX1, EN1, MECOM, ZNF444, MAZ, ZIC4, KLF4, NFYA, IRF1, DPF3, ZBTB2, ZNF615, ZNF304, ZNF771, HOXB3, ZNF765, ZFP14, E2F6, CEBPD, ZNF281, ZEB2, ZNF649, HIVEP1, ZZZ3, EGR1, STAT5A, ZNF680, CEBPZ, BPTF, ZNF260, MAFF, HEY2, ZNF704, ZNF101, RFX4, ZFP64, ZNF324B, ZKSCAN5, ZNF791, YBX1, ZNF594, NFIC, KMT2A, ONECUT2, NR2C2, ZNF384, ETS1, MLXIP, STAT5B, YY1, HOXB2, ZNF254, HSF2, ZNF382, ZNF12, ZNF175, THAP12, ZNF727, ZNF135, ZNF484, SOX5, PKNOX1, ZNF8, MEIS2, HOXA2, FOXM1, STAT3, MESP1, INSM1, ZNF549, NFAT5, ZNF627, PPARG, ZNF684, MYRF, ONECUT1, TFDP1, ELK3, TCFL5, ZNF770, MZF1, NR3C1, ZNF184, IRF7, TBX2, ZNF574, ZBTB37, ZNF354C, HOXC11, VEZF1, MYC, CREB3L1, RUNX2, ZNF385D, ALX3, BACH2, ZNF34, ZBTB11, ZNF565, TFDP2, ZFP41, ERF, NFYC, SREBF2, ETV1, ZNF552, FOXF1, ZNF136, NFATC3, MEOX1, IKZF1, NKX2-5, SP2, TGIF1, HOXB7, HOXD9, BHLHE40, NFE2L3, ZNF311, SMAD9, ZNF273, ZNF333, PRDM15, DBP, STAT1, ZNF267, ZNF211, XPA, NFKB1, ZNF124, HSF1, PRRX2, ZNF547, ZBTB16, RARB, TEAD1, ST18, XBP1, ZNF16, SALL4, HOXD8, SHOX2, HOXC6, TFAP2A, ZNF3, MXI1, AR, ZNF527, ZNF398, ZNF197, USF1, E2F3, ASCL1, PRDM16, MAX, ATF4, LYL1, HESX1, SMAD3, THAP1, ZNF430, SOX6, ZNF562, ZNF84, ZNF570, ZBTB49, ZNF148, ZNF793, NFATC2, ZFP3, ZNF415, VAX2, MNT, BCL11B, ZNF605, ZNF655, FOXK2, RUNX1, FOXS1, ZBTB48, FOXN3, MEOX2, DLX5, NFATC1, TFEB, ZFP1, ZNF324, ZNF519, NR2E1, EBF2, TEF, ZNF548, ZNF35, LHX9, CREBZF, ZSCAN16, PITX2, ZFX, ZNF557, PBX1, RXRB, HINFP, EPAS1, ARNT2, SOX12, ZIC1, SOX2, ZNF581, ZNF582, JUND, ARID5B, ZNF213, ZNF429, NPAS2, ZBTB33, ZNF143, ZNF71, CXXC4, SP4, ZNF783, ZNF264, FBXL19, ZBTB22, ZBTB20, MAFG, ZNF26, ZNF714, HDX, ZNF76, ZNF282, ZNF10, FOXP2, GLI2, HMG20B, PRDM6, GZF1, HOXD10, TIGD6, HOXD3, ZIC2, YBX3, MYT1L, JUNB, NR2F6, HES5, KLF13, ZNF141, ZNF778, ZFP90, TWIST2, DNMT1, ZNF677, PPARD, HOXD11, ZBTB17, KLF7, SMAD4, ZNF460, SOX13, ZNF561, TBX15, SOX21, SP1, NR2F2, FOXO1, RREB1, SOX4, ZNF467, HES6, THRA, SOX18, MSX1, SALL2, ATF6B, ZNF7, FOXP1, TCF4, EGR2, TET1, NFE2L2, HMGA2, MYPOP, TCF7L1, ZNF75D, ELF1, HEY1, HMGA1, ZFP69, ZNF236, ZNF354B, ZNF181, ZNF146, ZNF182, ZNF667, ZNF449, ZNF202, CDC5L, HOXA7, JDP2, ZNF550, MAF, ZNF662, ZNF846, FOXK1, ZNF331, ZNF32, KDM2B, PHF1, MYBL2, ZBTB44, POU4F1, NFIX, TFEC, MBNL2, ZNF628, ZNF789, YY2, PLAG1
